Paper: PMC3696940
Source: Rummagene, which extracts columns of genes from supplementary tables. Genes are given as human symbols even where the study used another organism, and not in the table's order.

Column: ctg20139a.pdf-1-Sample; ctg20139a.pdf-2-Sample; ctg20139a.nxml--Sample
Caption: The composition of viral OTUs at the species level (see **Table 2**)  Comparison of the number of different viral taxa per sample at the species level between MetaVir and our tBLASTX approach, using unassembled and assembled readsC1C2C3C4C5C6C7C8C9C10IC1V1V2V3V4V5V6V7V8
Genes (10): C12orf57, C2, C3, C4A, C5, C6, C7, C9, CD101, IGSF3
